Paper: PMC12700199
Gene lists read by software from the paper's tables and supplementary files (Rummagene). Names were converted to human gene symbols, whatever the organism studied; row order is not kept.

Column: sciadv.adx7695_sm.pdf-2-Target
Genes (13): NOX1 PTGS2 CD63 RNF216 GFAP MAP2 ACSL4 CD81 TSG101 PDCD6IP CD9 GAPDH GPX4
